Gene lists read by software from the paper's tables and supplementary files (Rummagene). Names were converted to human gene symbols, whatever the organism studied; row order is not kept.

Genes (8): ALDOC ENO2 HK2 PDK1 PFKFB4 PGK1 SPAG4 ZFP64
Column: 13062_2024_Article_533.nxml-Table_2-Gene

Genes (1727): ABAT ABCA8 ABCC2 ABCD3 ABCE1 ABHD1 ACD ACKR3 ACSL1 ACSL3 ACTB ACTG1 ACTR3B ACVR1C ACVR2A ACYP1 ADA ADAMTS15 ADCK2 ADGRA3 ADGRB3 ADGRF4 ADGRG2 ADGRL2 ADPRHL1 ADRA1D AFAP1 AFAP1L1 AGL AGR2 AHCTF1 AHCYL2 AHI1 AIF1L AK2 AK4 AKAP12 AKAP9 ALCAM ALDH1L2 ALDH3A1 ALDH3A2 ALDH5A1 ALDOC ALOX12 ALOX12B ALX4 AMMECR1 ANG ANGPTL4 ANGPTL6 ANK3 ANKRD12 ANKRD2 ANKRD26 ANKRD33B ANKRD37 ANKRD6 ANKRD63 ANKZF1 ANO1 ANO3 ANO7 ANXA6 AP1M2 AP3B1 AP4S1 AP5M1 APC APLN APLP1 APPL2 AQP3 ARB2A ARC AREG ARFGEF1 ARG2 ARHGAP11A ARHGAP12 ARHGAP21 ARHGAP22 ARHGAP25 ARHGAP29 ARHGAP33 ARHGAP42 ARHGAP5 ARHGDIG ARHGEF19 ARHGEF3 ARID2 ARID3A ARID4A ARID4B ARID5A ARL4C ARL5B ARMC5 ARPIN ARSB ASAH1 ASH1L ASPH ASPHD1 ATAD2 ATAD5 ATF3 ATF5 ATF7IP ATG2B ATOH8 ATOSA ATP6V1B2 ATP8B3 ATP8B4 ATPSCKMT ATR ATRX AXL B3GNT4 B4GALT6 B4GALT7 BARX1 BAZ2B BBC3 BCDIN3D BCHE BCKDK BCL3 BCLAF1 BCLAF3 BCOR BCORL1 BEND6 BEST1 BEX2 BHLHA15 BHLHE41 BIRC3 BKGD BLOC1S1 BLTP1 BNIP2 BNIP3 BOD1L1 BOK BOLA1 BOLA2B BOP1 BPTF BRCA2 BRIP1 BRMS1L BSPRY BTG2 BTNL9 C11orf68 C11orf71 C11orf96 C14orf132 C17orf113 C18orf32 C1QL4 C1orf21 C2CD4A C2orf69 C2orf72 C6orf62 C8orf58 CA9 CACNA1C CACNA1G CACNA1H CACNB2 CACNG8 CALB2 CALCRL CAMK2N2 CAMK4 CAMSAP2 CAPN5 CARD10 CARF CARMIL2 CARNMT1 CASD1 CASZ1 CAVIN2 CBFA2T3 CBLB CCAR1 CCDC120 CCDC121 CCDC124 CCDC167 CCDC186 CCDC61 CCDC68 CCDC7 CCDC74A CCDC74B CCDC85B CCDC9 CCDC91 CCL20 CCN1 CCN3 CCN5 CCNB3 CCND3 CCP110 CCPG1 CCR10 CCT6B CD14 CD164 CD274 CD46 CD58 CDA CDC20 CDC42BPA CDC45 CDC6 CDCP1 CDH10 CDH15 CDH18 CDH24 CDK18 CDK19 CDK2AP2 CDK5R2 CDKL1 CDKN1C CDT1 CEBPD CEBPZ CEMIP2 CENPC CENPE CENPF CENPW CENPX CEP120 CEP126 CEP152 CEP162 CEP295 CEP350 CEP63 CEP97 CERK CFAP20DC CFAP96 CFH CGNL1 CHD1 CHD9 CHL1 CHM CHML CHPF2 CHRM4 CIB2 CIBAR1 CIMAP3 CIPC CISH CKS1B CLDN3 CLDN7 CLGN CLIC1 CLIC2 CLIC3 CLIP1 CLK3 CLK4 CLMB CLN5 CLN8 CLTB CLTC CLTRN CMIP CMPK2 CMTR2 CNN2 CNOT8 CNPY2 CNTN1 COG8 COL12A1 COL13A1 COL1A1 COL4A5 COLGALT2 COMTD1 COP1 CORO1A COTL1 COX18 COXFA4L2 CPA4 CPEB1 CPLANE1 CPLANE2 CPNE8 CPSF6 CPT2 CRABP2 CRAT CREB3L1 CREB5 CREBRF CRELD1 CRIP2 CRMP1 CRYAB CRYBG3 CSF1 CSKMT CSPG5 CSRNP1 CSRP1 CSRP2 CTBS CTNNBIP1 CTSK CUL2 CUL3 CUL5 CWC22 CXCL1 CXCL2 CXCL3 CXCL8 CXCR4 CXXC4 CYB5R5 CYGB CYP1B1 CYP20A1 CYP26B1 CYP3A5 CYP4X1 CYTIP DAGLA DAGLB DAPK3 DAZL DBNL DBT DCAF12L2 DCLRE1A DDIT3 DDIT4 DDN DDX3X DDX41 DDX46 DDX6 DEDD2 DEF6 DEGS2 DENND2C DENND4C DEPP1 DGCR8 DHFR2 DHRS11 DHRS2 DHX36 DIDO1 DIPK2A DIS3 DKK1 DLC1 DLG1 DLG4 DNAH11 DNAH17 DNAJB1 DNAJB14 DNAJB9 DNAJC13 DNTTIP1 DNTTIP2 DOC2B DOCK11 DOCK3 DPCD DPF1 DPP8 DPYSL2 DPYSL4 DPYSL5 DRAP1 DRC10 DSG2 DST DTX3L DUSP10 DUSP2 DUSP4 DUSP5 DUSP8 DUSP9 DYNC2H1 DYRK1A DZANK1 DZIP3 E2F1 EAF2 EBF1 EBF2 ECEL1 ECM1 EDA EDEM3 EEF1A2 EFEMP2 EFNA1 EFNA4 EFR3A EGF EGLN2 EGR1 EGR3 EGR4 EHD2 EHD3 EIF2B3 EIF3A EIF5 EIF5B ELF3 ELMOD2 ELOVL1 ELOVL4 ELOVL6 EMD EME1 EME2 EMILIN1 EML1 EN2 ENC1 ENO2 ENOX1 ENPP4 ENTPD1 ENTPD2 ENTREP1 EOGT EOLA1 EOMES EPC2 EPHA2 EPHA5 EPHA8 EPHX1 EPM2A ERBIN ERC1 ERCC4 ERCC6L2 ERVK3-1 ESF1 ESM1 ESPN ETAA1 ETNK1 ETV1 EVI5 EVI5L EVL EXOC8 EYA2 FAIM FAM110A FAM110C FAM111B FAM131A FAM133A FAM13B FAM151B FAM162A FAM169A FAM171A2 FAM216A FAM216B FAM217B FAM219A FAM222A FAM229A FAM76B FANCE FANCG FASTKD1 FASTKD5 FBXL17 FBXL3 FBXO27 FBXO30 FBXO41 FBXO5 FBXO9 FBXW7 FBXW9 FCHO1 FCHO2 FEM1A FGFR1 FGFR3 FGFR4 FHDC1 FHIP1A FHL2 FHL3 FIBCD1 FIRRM FKBP4 FKBPL FKRP FLNA FLNC FMNL2 FNIP2 FOS FOSB FOSL1 FOSL2 FOXA1 FOXF1 FOXK1 FRMD8 FRY FRYL FST FSTL3 FUOM FUT8 FZD4 FZD8 FZD9 GAB2 GABBR1 GAD1 GADD45B GALNT18 GAMT GAP43 GAPDH GAREM1 GAS1 GATA6 GATAD1 GBP2 GCC2 GCNT3 GDA GDPGP1 GEN1 GET1 GGNBP2 GGPS1 GIN1 GINS2 GJA5 GJB7 GJC2 GJD3 GKAP1 GKN1 GLI1 GLIPR1 GLIS1 GLMN GLS GLYR1 GM2A GMPPA GMPPB GNAO1 GNPTAB GOLGA4 GOLGA7B GOLGA8B GOLGB1 GOLIM4 GP1BA GPAT4 GPI GPR137B GPR160 GPR22 GPR4 GPRC5A GPRIN3 GPX3 GRB7 GREB1 GSPT2 GTPBP1 GUCY1A2 GUF1 GUK1 GXYLT1 GYPE GYS1 H1-4 H2AC20 H2AC6 H2AJ H2BC26 H2BC9 H3-3A H3-7 H3C6 H3C7 H4C8 HACE1 HAPLN2 HBEGF HBS1L HCFC1R1 HDAC11 HDAC2 HDAC8 HDHD5 HEATR5A HECTD1 HECTD2 HENMT1 HERPUD1 HES4 HES7 HGSNAT HHIP HIF1A HILPDA HIVEP1 HJURP HK2 HLA-DMA HLTF HMCN1 HMG20B HMGCR HMGCS1 HMGN5 HMOX1 HNRNPH2 HNRNPH3 HOMER2 HOXA10 HOXA11 HOXA13 HOXA5 HOXA7 HOXA9 HOXB5 HOXB6 HOXB8 HOXC10 HOXC13 HOXC6 HOXC9 HPCAL1 HPD HR HROB HSD17B8 HSP90AB1 HSPA14 HSPA1A HSPA1B HSPA5 HSPA6 HSPB1 HTATSF1 HTRA1 HVCN1 HYAL1 ICA1L ICAM1 ICAM5 ICE1 ICOSLG ID2 IDH2 IER3 IFI27 IFIH1 IFIT3 IFT54 IFT74 IFT80 IGF2BP2 IGFBP2 IGFBP6 IGFL2 IGFN1 IL11 IL13RA2 IL17RD IL18R1 IL1A IL1R1 IL32 IL6R IMPDH2 INHA INHBA INPP5J INSRR INTS2 IRF1 IRF5 IRF6 IRX4 ISG15 ISM2 ITGA2 ITGA2B ITGAV ITGB2 ITGB8 ITPKA ITPR2 JAK2 JAK3 JCAD JMJD1C JMJD6 JPH2 JPH3 JRKL JUN JUNB KALRN KANK3 KAT14 KBTBD6 KBTBD7 KCNG2 KCNJ11 KCNJ14 KCNJ2 KCNK2 KCNMA1 KCNMB4 KCNN1 KCTD18 KHK KIAA0040 KIAA0232 KIAA0586 KIAA1217 KIDINS220 KIF13A KIF18A KIF3A KIF5B KIRREL2 KLF1 KLF9 KLHL23 KLK1 KLLN KNSTRN KPNA5 KPNA7 KREMEN2 KRT15 L3MBTL1 LARP7 LCMT2 LDLR LEMD3 LENG1 LETM2 LGALS1 LGALS8 LGALS9B LGALS9C LGI1 LGR4 LIG4 LIMS2 LIN7B LINGO3 LIPG LMCD1 LMLN LNP1 LOC112694756 LONRF2 LOXL2 LPIN1 LPL LRIF1 LRP1 LRRC26 LRRC3 LRRC49 LRRC57 LRRC8B LRRC8D LSM11 LSM3 LTV1 LUC7L3 LUM LY6G5C LY6K LYPD3 LYPD6 LZTFL1 MAD2L2 MAFF MAFK MAGEE1 MAL2 MAMSTR MAN1A2 MANEA MANF MANSC1 MAP1A MAP3K1 MAP3K14 MAP3K4 MAP4K2 MAP4K5 MAP7D3 MAP9 MARCHF4 MAST1 MAST4 MAT2A MBLAC1 MBLAC2 MBTD1 MCL1 MCOLN3 MDK MEA1 MEGF11 MEGF6 MEGF9 MEIS2 MELTF MESP1 MESP2 MEST METTL14 METTL18 METTL25 METTL26 METTL27 MEX3A MFAP3 MFSD12 MFSD6 MGA MIA2 MICU2 MIER3 MINAR1 MINPP1 MIS18BP1 MMAA MOAP1 MOB1B MPG MPHOSPH8 MPI MPP2 MPP3 MPZL3 MRC1 MRPL14 MRPL17 MRPL38 MRPS17 MSI1 MSMO1 MST1 MT-ATP6 MT-CO2 MT-CO3 MT-CYB MT-ND1 MT-ND2 MT-ND3 MT-ND4L MT1F MT1G MT1X MT2A MT3 MTERF1 MTM1 MTO1 MTREX MTUS1 MYBL2 MYEF2 MYL6 MYL9 MYO1F MYO5C MYO6 MYPN MYSM1 MZT2A N4BP2 N4BP3 NAA16 NAA80 NADK2 NAGS NALF1 NAP1L2 NAP1L3 NAP1L5 NAV1 NBEA NBL1 NCALD NCKAP1 NCKIPSD NCOA2 NCOA5 NCR3LG1 NDRG1 NDUFC2 NEK10 NEK3 NEMF NEURL1 NFATC2 NFIA NFKB2 NFKBIA NFKBID NFKBIE NFKBIZ NGF NGLY1 NHS NID1 NIM1K NIPAL4 NIPBL NIT1 NKD2 NKTR NKX2-8 NLE1 NLGN3 NLRC5 NMB NOCT NOL8 NOL9 NOP58 NPAT NPIPA5 NPTX1 NR1D2 NR2C2AP NR2F2 NR4A1 NR4A2 NRARP NRG1 NRGN NRIP1 NRM NRN1 NRP2 NSRP1 NTM NTMT1 NTN4 NTNG2 NTRK1 NUAK1 NUAK2 NUDT1 NUDT18 NUDT19 NUDT2 NUDT22 NUDT8 NUFIP2 NXPH1 NXPH4 ODAD3 OFD1 OGT OLFM1 OLFML2A OPA1 ORC1 OSBPL11 OSER1 OSTM1 OTUD3 OTUD6B P2RY11 P4HA2 PAIP2B PAK4 PALM PAPOLG PAQR6 PARD3B PARP14 PARP4 PASK PBRM1 PBX4 PCBP4 PCDH11X PCDH7 PCDH9 PCDHA11 PCDHA12 PCDHA13 PCDHB13 PCDHB14 PCDHGA1 PCDHGA10 PCDHGB2 PCF11 PCM1 PCMTD2 PCNT PCOLCE PCYOX1 PDCD6 PDE10A PDE3A PDE3B PDE7A PDE7B PDE8A PDE8B PDGFA PDLIM1 PDLIM2 PDLIM7 PDS5B PDSS1 PDXP PDZD7 PDZD8 PEAR1 PER1 PER3 PFDN2 PFKFB2 PFKL PFKP PGAM1 PGAP1 PGBD1 PGBD2 PGBD4 PGF PGK1 PGM2L1 PHACTR2 PHF14 PHLDA1 PHLDB3 PIBF1 PIGA PIGW PIK3CA PIK3R1 PIK3R3 PINX1 PIP5K1B PKDCC PKM PKMYT1 PKN2 PLAC8 PLCB1 PLCB2 PLCL2 PLCXD2 PLD1 PLEKHA2 PLEKHA4 PLEKHF1 PLEKHG3 PLIN2 PLK3 PLOD1 PLPPR3 PLSCR4 PLXNB3 PMEL PNMA1 PNMA6A PNPT1 POF1B POLD1 POLI POLR2B POLR2H POLR3B POP7 PPARGC1A PPCDC PPDPF PPFIA4 PPIG PPIH PPM1H PPM1J PPM1L PPP1R10 PPP1R14B PPP1R15A PPP1R1C PPP1R3F PPP2R5B PPP4R3B PPWD1 PRADC1 PRDM12 PRDM13 PRDM2 PRELID1 PRELID2 PREPL PRICKLE1 PRICKLE3 PRKAA2 PRKCD PRKCE PRKCZ PRKD2 PROCA1 PROSER2 PRP4K PRPF38B PRR22 PRR36 PRR5 PRSS16 PRTN3 PRUNE2 PSD4 PSMD12 PTCD1 PTCH1 PTCHD1 PTGER4 PTGS1 PTH1R PTK6 PTK7 PTN PTP4A3 PTPN13 PTPN3 PTPRG PTPRN2 PTX3 PUS7L PWWP2A PYROXD1 QPCTL RAB11FIP2 RAB11FIP5 RAB27B RAB29 RAB36 RAB38 RAB3A RAB40A RAC3 RAD17 RAD50 RAD51B RADX RANBP2 RANBP6 RAP1GAP RAPGEF6 RAPH1 RASA1 RASD1 RASSF1 RASSF7 RB1CC1 RBBP8 RBFOX3 RBKS RBM12 RBM12B RBM14 RBM25 RBM27 RBM43 RBM6 RBM8A RCN3 RDH10 RDM1 REEP2 REEP6 RELA RELB RELCH RELT RENBP REST RETREG1 REV3L REXO5 RFC5 RFX2 RFXAP RGS9 RHCG RHOBTB1 RHOC RHOH RHOQ RHOV RICTOR RIF1 RIN1 RIPK1 RLF RMDN2 RNASEH1 RNF103-CHMP3 RNF112 RNF125 RNF181 RNF215 RNF223 RNF39 RNF6 ROCK2 RPAP3 RPH3A RPL39L RPL3L RPP14 RPS6KA6 RPS6KC1 RPS9 RRAGB RRAS RRM2 RRM2B RRP7A RSPO2 RSPO3 RTL8B RTN4IP1 RUBCN RWDD2B S100A10 S1PR3 SACK1G SACM1L SALL1 SAMD4A SAMD5 SAMD9 SAMD9L SAMHD1 SASH1 SAT1 SBK2 SBNO1 SCAF11 SCML2 SCN1B SCN9A SCX SDAD1 SDC4 SDF2L1 SDK2 SEC14L5 SEC61G SELENOK SELENOW SEMA3D SEMA3E SEMA4G SEMA6A SENP6 SERPINB11 SERPINB2 SERTAD1 SESN3 SETMAR SF3B5 SFXN2 SGIP1 SGPP1 SH2B2 SH2D2A SH2D3C SH2D6 SH3BGRL SH3BP1 SHC2 SHC4 SHH SHLD3 SHPRH SHTN1 SIPA1 SIPA1L2 SIRT1 SIVA1 SKIDA1 SKIL SLAMF9 SLC12A4 SLC16A14 SLC16A3 SLC17A5 SLC17A7 SLC18B1 SLC1A1 SLC22A31 SLC25A10 SLC25A16 SLC25A44 SLC26A2 SLC27A5 SLC29A4 SLC2A1 SLC2A3 SLC2A4RG SLC33A1 SLC35A1 SLC38A1 SLC38A2 SLC38A7 SLC40A1 SLC44A2 SLC44A5 SLC46A3 SLC51B SLC7A11 SLC9A2 SLC9A9 SLITRK4 SLK SLTM SLX9 SMAD6 SMAD7 SMAP2 SMARCA1 SMARCA5 SMARCAD1 SMC4 SMC5 SMC6 SMIM1 SMIM11 SMOC1 SMPDL3A SMTNL2 SNAI1 SNCB SNRK SNRNP25 SNRPD2 SNTA1 SNX13 SNX22 SOAT1 SOCS1 SOCS2 SOCS6 SORBS2 SOS1 SOS2 SOX15 SPAG4 SPART SPAST SPATA12 SPATA18 SPC25 SPEF2 SPINT1 SPPL2A SPRTN SPTB SPTLC3 SQLE SREK1 SRI SRRM3 SRSF1 SRSF2 SRSF5 SRSF6 SRSF8 SSBP2 SSTR5 SSX2IP ST6GALNAC3 ST8SIA2 STAM STAP2 STC1 STK17A STK36 STMN3 STOX1 STOX2 STRN3 STXBP3 STYXL1 SUCO SUMF1 SUPT16H SUZ12 SWSAP1 SYCP2L SYDE1 SYNCRIP SYNE3 SYNM TACR1 TAF1 TAF15 TANK TBC1D10A TBK1 TBX6 TBXA2R TCEA3 TCF7L1 TCF7L2 TCIM TDRD6 TEAD4 TENT2 TENT5B TERT TESMIN TEX19 TEX22 TFB2M TFPI TFR2 TGFB1 TGFBR3 THAP5 THBD THOC2 THUMPD1 TICAM1 TIFA TIGAR TIMM10 TIMM10B TIPARP TK1 TK2 TLCD1 TLCD2 TLE6 TLK1 TLR1 TLR3 TM4SF19 TM9SF2 TMBIM4 TMC4 TMCO6 TMEM100 TMEM107 TMEM11 TMEM117 TMEM121 TMEM140 TMEM141 TMEM145 TMEM150A TMEM154 TMEM158 TMEM160 TMEM168 TMEM170B TMEM181 TMEM184A TMEM191B TMEM191C TMEM200C TMEM209 TMEM233 TMEM267 TMEM45A TMEM74B TMEM92 TMPRSS9 TMSB10 TMSB4Y TMTC3 TMX3 TNFRSF11B TNFRSF12A TNFRSF19 TNFSF4 TNIP1 TNNT1 TNRC6A TNRC6B TOPORS TOR1AIP1 TOR3A TP53I11 TP53INP1 TPI1 TPM2 TPM4 TPPP3 TPR TRA2A TRAF4 TRAM1L1 TRAPPC8 TRIM2 TRIM21 TRIM37 TRIM46 TRIM52 TRIM62 TRIM67 TRMT10A TRMT10C TRMT1L TROAP TRPM7 TRPT1 TRPV1 TSEN34 TSPAN8 TSSK4 TTC14 TTC3 TTC6 TUBA4A TUBB TUBB2A TUBB2B TUBB4B TUBD1 TUBG1 TUFT1 TUG1 TUT7 TXNDC16 TXNDC17 TYRO3 UACA UBALD2 UBE2C UBE2S UBE4B UBL3 UBLCP1 UBR3 UCP2 UFL1 UGGT2 UNC13A UNC5A UNC93B1 UPF3B UPK1A USH1C USP13 USP16 USP34 USP48 USP8 USP9X USP9Y UTP20 UTRN UTY UXS1 VANGL1 VASP VMAC VPS13A VPS13B VPS13C VPS33A VPS41 VPS4B VPS50 VPS54 VSIR VWA1 WASHC2A WASHC4 WASHC5 WDR11 WDR17 WDR35 WDR54 WDR5B WDR73 WDR89 WFDC3 WNT10A WNT10B WNT5A WRN WSB1 WWP1 XIAP XRCC3 XRN1 YTHDC1 YTHDC2 YY2 ZBED1 ZBED11 ZBED3 ZBED5 ZBED8 ZBED8L ZBTB38 ZBTB41 ZBTB8A ZC2HC1A ZC3H11B ZC3H12C ZC3H13 ZC3H4 ZC3H7A ZEB1 ZEB2 ZFAND2A ZFP30 ZFP36 ZFP36L1 ZFP41 ZFP69B ZFTA ZFX ZFY ZFYVE16 ZHX2 ZMAT3 ZMYND10 ZMYND11 ZNF133 ZNF14 ZNF17 ZNF181 ZNF182 ZNF221 ZNF230 ZNF260 ZNF268 ZNF280C ZNF281 ZNF292 ZNF296 ZNF302 ZNF326 ZNF33B ZNF362 ZNF37A ZNF407 ZNF416 ZNF425 ZNF460 ZNF518A ZNF529 ZNF559 ZNF566 ZNF567 ZNF568 ZNF581 ZNF586 ZNF605 ZNF618 ZNF624 ZNF629 ZNF638 ZNF644 ZNF704 ZNF711 ZNF721 ZNF738 ZNF75A ZNF765 ZNF780B ZNF786 ZNF800 ZNF827 ZNF837 ZNHIT6 ZNRD2 ZSCAN31 ZSWIM4 ZYX ZZZ3
Column: 13062_2024_533_MOESM1_ESM.xlsx-Sheet1-Table_S1_Differentially_expressed_genes_DEGs_regulated_by_ZFP64_through_mRNA-seq

Genes (1717): ABAT ABCA8 ABCC2 ABCD3 ABCE1 ABHD1 ACD ACKR3 ACSL1 ACSL3 ACTB ACTG1 ACTR3B ACVR1C ACVR2A ACYP1 ADA ADAMTS15 ADCK2 ADGRA3 ADGRB3 ADGRF4 ADGRG2 ADGRL2 ADPRHL1 ADRA1D AFAP1 AFAP1L1 AGL AGR2 AHCTF1 AHCYL2 AHI1 AIF1L AK2 AK4 AKAP12 AKAP9 ALCAM ALDH1L2 ALDH3A1 ALDH3A2 ALDH5A1 ALDOC ALOX12 ALOX12B ALX4 AMMECR1 ANG ANGPTL4 ANGPTL6 ANK3 ANKRD12 ANKRD2 ANKRD26 ANKRD33B ANKRD37 ANKRD6 ANKRD63 ANKZF1 ANO1 ANO3 ANO7 ANXA6 AP1M2 AP3B1 AP4S1 AP5M1 APC APLN APLP1 APPL2 AQP3 ARB2A ARC AREG ARFGEF1 ARG2 ARHGAP11A ARHGAP12 ARHGAP21 ARHGAP22 ARHGAP25 ARHGAP29 ARHGAP33 ARHGAP42 ARHGAP5 ARHGDIG ARHGEF19 ARHGEF3 ARID2 ARID3A ARID4A ARID4B ARID5A ARL4C ARL5B ARMC5 ARPIN ARSB ASAH1 ASH1L ASPH ASPHD1 ATAD2 ATAD5 ATF3 ATF5 ATF7IP ATG2B ATOH8 ATOSA ATP6V1B2 ATP8B3 ATP8B4 ATPSCKMT ATR ATRX AXL B3GNT4 B4GALT6 B4GALT7 BARX1 BAZ2B BBC3 BCDIN3D BCHE BCKDK BCL3 BCLAF1 BCLAF3 BCOR BCORL1 BEND6 BEST1 BEX2 BHLHA15 BHLHE41 BIRC3 BKGD BLOC1S1 BLTP1 BNIP2 BNIP3 BOD1L1 BOK BOLA1 BOLA2B BOP1 BPTF BRCA2 BRIP1 BRMS1L BSPRY BTG2 BTNL9 C11orf68 C11orf71 C11orf96 C14orf132 C17orf113 C18orf32 C1QL4 C1orf21 C2CD4A C2orf69 C2orf72 C6orf62 C8orf58 CA9 CACNA1C CACNA1G CACNA1H CACNB2 CACNG8 CALB2 CALCRL CAMK2N2 CAMK4 CAMSAP2 CAPN5 CARD10 CARF CARMIL2 CARNMT1 CASD1 CASZ1 CAVIN2 CBFA2T3 CBLB CCAR1 CCDC120 CCDC121 CCDC124 CCDC167 CCDC186 CCDC61 CCDC68 CCDC7 CCDC74A CCDC74B CCDC85B CCDC9 CCDC91 CCL20 CCN1 CCN3 CCN5 CCNB3 CCND3 CCP110 CCPG1 CCR10 CCT6B CD14 CD164 CD274 CD46 CD58 CDA CDC20 CDC42BPA CDC45 CDC6 CDCP1 CDH10 CDH15 CDH18 CDH24 CDK18 CDK19 CDK2AP2 CDK5R2 CDKL1 CDKN1C CDT1 CEBPD CEBPZ CEMIP2 CENPC CENPE CENPF CENPW CENPX CEP120 CEP126 CEP152 CEP162 CEP295 CEP350 CEP63 CEP97 CERK CFAP20DC CFAP96 CFH CGNL1 CHD1 CHD9 CHL1 CHM CHML CHPF2 CHRM4 CIB2 CIBAR1 CIMAP3 CIPC CISH CKS1B CLDN3 CLDN7 CLGN CLIC1 CLIC2 CLIC3 CLIP1 CLK3 CLK4 CLMB CLN5 CLN8 CLTB CLTC CLTRN CMIP CMPK2 CMTR2 CNN2 CNOT8 CNPY2 CNTN1 COG8 COL12A1 COL13A1 COL1A1 COL4A5 COLGALT2 COMTD1 COP1 CORO1A COTL1 COX18 COXFA4L2 CPA4 CPEB1 CPLANE1 CPLANE2 CPNE8 CPSF6 CPT2 CRABP2 CRAT CREB3L1 CREB5 CREBRF CRELD1 CRIP2 CRMP1 CRYAB CRYBG3 CSF1 CSKMT CSPG5 CSRNP1 CSRP1 CSRP2 CTBS CTNNBIP1 CTSK CUL2 CUL3 CUL5 CWC22 CXCL1 CXCL2 CXCL3 CXCL8 CXCR4 CXXC4 CYB5R5 CYGB CYP1B1 CYP20A1 CYP26B1 CYP3A5 CYP4X1 CYTIP DAGLA DAGLB DAPK3 DAZL DBNL DBT DCAF12L2 DCLRE1A DDIT3 DDIT4 DDN DDX3X DDX41 DDX46 DDX6 DEDD2 DEF6 DEGS2 DENND2C DENND4C DEPP1 DGCR8 DHFR2 DHRS11 DHRS2 DHX36 DIDO1 DIPK2A DIS3 DKK1 DLC1 DLG1 DLG4 DNAH11 DNAH17 DNAJB1 DNAJB14 DNAJB9 DNAJC13 DNTTIP1 DNTTIP2 DOC2B DOCK11 DOCK3 DPCD DPF1 DPP8 DPYSL2 DPYSL4 DPYSL5 DRAP1 DRC10 DSG2 DST DTX3L DUSP10 DUSP2 DUSP4 DUSP5 DUSP8 DUSP9 DYNC2H1 DYRK1A DZANK1 DZIP3 E2F1 EAF2 EBF1 EBF2 ECEL1 ECM1 EDA EDEM3 EEF1A2 EFEMP2 EFNA1 EFNA4 EFR3A EGF EGLN2 EGR1 EGR3 EGR4 EHD2 EHD3 EIF2B3 EIF3A EIF5 EIF5B ELF3 ELMOD2 ELOVL1 ELOVL4 ELOVL6 EMD EME1 EME2 EMILIN1 EML1 EN2 ENC1 ENO2 ENOX1 ENPP4 ENTPD1 ENTPD2 ENTREP1 EOGT EOLA1 EOMES EPC2 EPHA2 EPHA5 EPHA8 EPHX1 EPM2A ERBIN ERC1 ERCC4 ERCC6L2 ERVK3-1 ESF1 ESM1 ESPN ETAA1 ETNK1 ETV1 EVI5 EVI5L EVL EXOC8 EYA2 FAIM FAM110A FAM110C FAM111B FAM131A FAM133A FAM13B FAM151B FAM162A FAM169A FAM171A2 FAM216A FAM216B FAM217B FAM219A FAM222A FAM229A FAM76B FANCE FANCG FASTKD1 FASTKD5 FBXL17 FBXL3 FBXO27 FBXO30 FBXO41 FBXO5 FBXO9 FBXW7 FBXW9 FCHO1 FCHO2 FEM1A FGFR1 FGFR3 FGFR4 FHDC1 FHIP1A FHL2 FHL3 FIBCD1 FIRRM FKBP4 FKBPL FKRP FLNA FLNC FMNL2 FNIP2 FOS FOSB FOSL1 FOSL2 FOXA1 FOXF1 FOXK1 FRMD8 FRY FRYL FST FSTL3 FUOM FUT8 FZD4 FZD8 FZD9 GAB2 GABBR1 GAD1 GADD45B GALNT18 GAMT GAP43 GAPDH GAREM1 GAS1 GATA6 GATAD1 GBP2 GCC2 GCNT3 GDA GDPGP1 GEN1 GET1 GGNBP2 GGPS1 GIN1 GINS2 GJA5 GJB7 GJC2 GJD3 GKAP1 GKN1 GLI1 GLIPR1 GLIS1 GLMN GLS GLYR1 GM2A GMPPA GMPPB GNAO1 GNPTAB GOLGA4 GOLGA7B GOLGA8B GOLGB1 GOLIM4 GP1BA GPAT4 GPI GPR137B GPR160 GPR22 GPR4 GPRC5A GPRIN3 GPX3 GRB7 GREB1 GSPT2 GTPBP1 GUCY1A2 GUF1 GUK1 GXYLT1 GYPE GYS1 H1-4 H2AC20 H2AC6 H2AJ H2BC26 H2BC9 H3-3A H3-7 H3C6 H3C7 H4C8 HACE1 HAPLN2 HBEGF HBS1L HCFC1R1 HDAC11 HDAC2 HDAC8 HDHD5 HEATR5A HECTD1 HECTD2 HENMT1 HERPUD1 HES4 HES7 HGSNAT HHIP HIF1A HILPDA HIVEP1 HJURP HK2 HLA-DMA HLTF HMCN1 HMG20B HMGCR HMGCS1 HMGN5 HMOX1 HNRNPH2 HNRNPH3 HOMER2 HOXA10 HOXA11 HOXA13 HOXA5 HOXA7 HOXA9 HOXB5 HOXB6 HOXB8 HOXC10 HOXC13 HOXC6 HOXC9 HPCAL1 HPD HR HROB HSD17B8 HSP90AB1 HSPA14 HSPA1A HSPA1B HSPA5 HSPA6 HSPB1 HTATSF1 HTRA1 HVCN1 HYAL1 ICA1L ICAM1 ICAM5 ICE1 ICOSLG ID2 IDH2 IER3 IFI27 IFIH1 IFIT3 IFT54 IFT74 IFT80 IGF2BP2 IGFBP2 IGFBP6 IGFL2 IGFN1 IL11 IL13RA2 IL17RD IL18R1 IL1A IL1R1 IL32 IL6R IMPDH2 INHA INHBA INPP5J INSRR INTS2 IRF1 IRF5 IRF6 IRX4 ISG15 ISM2 ITGA2 ITGA2B ITGAV ITGB2 ITGB8 ITPKA ITPR2 JAK2 JAK3 JCAD JMJD1C JMJD6 JPH2 JPH3 JRKL JUN JUNB KALRN KANK3 KAT14 KBTBD6 KBTBD7 KCNG2 KCNJ11 KCNJ14 KCNJ2 KCNK2 KCNMA1 KCNMB4 KCNN1 KCTD18 KHK KIAA0040 KIAA0232 KIAA0586 KIAA1217 KIDINS220 KIF13A KIF18A KIF3A KIF5B KIRREL2 KLF1 KLF9 KLK1 KLLN KNSTRN KPNA5 KPNA7 KREMEN2 KRT15 L3MBTL1 LARP7 LCMT2 LDLR LEMD3 LENG1 LETM2 LGALS1 LGALS8 LGALS9B LGALS9C LGI1 LGR4 LIG4 LIMS2 LIN7B LINGO3 LIPG LMCD1 LMLN LNP1 LOC112694756 LONRF2 LOXL2 LPIN1 LPL LRIF1 LRP1 LRRC26 LRRC3 LRRC49 LRRC57 LRRC8B LRRC8D LSM11 LSM3 LTV1 LUC7L3 LUM LY6G5C LY6K LYPD3 LYPD6 LZTFL1 MAD2L2 MAFF MAFK MAGEE1 MAL2 MAMSTR MAN1A2 MANEA MANF MANSC1 MAP1A MAP3K1 MAP3K14 MAP3K4 MAP4K2 MAP4K5 MAP7D3 MAP9 MARCHF4 MAST1 MAST4 MAT2A MBLAC1 MBLAC2 MBTD1 MCL1 MCOLN3 MDK MEA1 MEGF11 MEGF6 MEGF9 MEIS2 MELTF MESP1 MESP2 MEST METTL14 METTL18 METTL25 METTL26 METTL27 MEX3A MFAP3 MFSD12 MFSD6 MGA MIA2 MICU2 MIER3 MINAR1 MINPP1 MIS18BP1 MMAA MOAP1 MOB1B MPG MPHOSPH8 MPI MPP2 MPP3 MPZL3 MRC1 MRPL14 MRPL17 MRPL38 MRPS17 MSI1 MSMO1 MST1 MT1F MT1G MT1X MT2A MT3 MTERF1 MTM1 MTO1 MTREX MTUS1 MYBL2 MYEF2 MYL6 MYL9 MYO1F MYO5C MYO6 MYPN MYSM1 MZT2A N4BP2 N4BP3 NAA16 NAA80 NADK2 NAGS NALF1 NAP1L2 NAP1L3 NAP1L5 NAV1 NBEA NCALD NCKAP1 NCKIPSD NCOA2 NCOA5 NCR3LG1 NDRG1 NDUFC2 NEK10 NEK3 NEMF NEURL1 NFATC2 NFIA NFKB2 NFKBIA NFKBID NFKBIE NFKBIZ NGF NGLY1 NHS NID1 NIM1K NIPAL4 NIPBL NIT1 NKD2 NKTR NKX2-8 NLE1 NLGN3 NLRC5 NMB NOCT NOL8 NOL9 NOP58 NPAT NPIPA5 NPTX1 NR1D2 NR2C2AP NR2F2 NR4A1 NR4A2 NRARP NRG1 NRGN NRIP1 NRM NRN1 NRP2 NSRP1 NTM NTMT1 NTN4 NTNG2 NTRK1 NUAK1 NUAK2 NUDT1 NUDT18 NUDT19 NUDT2 NUDT22 NUDT8 NUFIP2 NXPH1 NXPH4 ODAD3 OFD1 OGT OLFM1 OLFML2A OPA1 ORC1 OSBPL11 OSER1 OSTM1 OTUD3 OTUD6B P2RY11 P4HA2 PAIP2B PAK4 PALM PAPOLG PAQR6 PARD3B PARP14 PARP4 PASK PBRM1 PBX4 PCBP4 PCDH11X PCDH7 PCDH9 PCDHA11 PCDHA12 PCDHA13 PCDHB13 PCDHB14 PCDHGA1 PCDHGA10 PCDHGB2 PCF11 PCM1 PCMTD2 PCNT PCOLCE PCYOX1 PDCD6 PDE10A PDE3A PDE3B PDE7A PDE7B PDE8A PDE8B PDGFA PDLIM1 PDLIM2 PDLIM7 PDS5B PDSS1 PDXP PDZD7 PDZD8 PEAR1 PER1 PER3 PFDN2 PFKFB2 PFKL PFKP PGAM1 PGAP1 PGBD1 PGBD2 PGBD4 PGF PGK1 PGM2L1 PHACTR2 PHF14 PHLDA1 PHLDB3 PIBF1 PIGA PIGW PIK3CA PIK3R1 PIK3R3 PINX1 PIP5K1B PKDCC PKM PKMYT1 PKN2 PLAC8 PLCB1 PLCB2 PLCL2 PLCXD2 PLD1 PLEKHA2 PLEKHA4 PLEKHF1 PLEKHG3 PLIN2 PLK3 PLOD1 PLPPR3 PLSCR4 PLXNB3 PMEL PNMA1 PNMA6A PNPT1 POF1B POLD1 POLI POLR2B POLR2H POLR3B POP7 PPARGC1A PPCDC PPDPF PPFIA4 PPIG PPIH PPM1H PPM1J PPM1L PPP1R10 PPP1R14B PPP1R15A PPP1R1C PPP1R3F PPP2R5B PPP4R3B PPWD1 PRADC1 PRDM12 PRDM13 PRDM2 PRELID1 PRELID2 PREPL PRICKLE1 PRICKLE3 PRKAA2 PRKCD PRKCE PRKCZ PRKD2 PROCA1 PROSER2 PRP4K PRPF38B PRR22 PRR36 PRR5 PRSS16 PRTN3 PRUNE2 PSD4 PSMD12 PTCD1 PTCH1 PTCHD1 PTGER4 PTGS1 PTH1R PTK6 PTK7 PTN PTP4A3 PTPN13 PTPN3 PTPRG PTPRN2 PTX3 PUS7L PWWP2A PYROXD1 QPCTL RAB11FIP2 RAB11FIP5 RAB27B RAB29 RAB36 RAB38 RAB3A RAB40A RAC3 RAD17 RAD50 RAD51B RADX RANBP2 RANBP6 RAP1GAP RAPGEF6 RAPH1 RASA1 RASD1 RASSF1 RASSF7 RB1CC1 RBBP8 RBFOX3 RBKS RBM12 RBM12B RBM14 RBM25 RBM27 RBM43 RBM6 RBM8A RCN3 RDH10 RDM1 REEP2 REEP6 RELA RELB RELCH RELT RENBP REST RETREG1 REV3L REXO5 RFC5 RFX2 RFXAP RGS9 RHCG RHOBTB1 RHOC RHOH RHOQ RHOV RICTOR RIF1 RIN1 RIPK1 RLF RMDN2 RNASEH1 RNF103-CHMP3 RNF112 RNF125 RNF181 RNF215 RNF223 RNF39 RNF6 ROCK2 RPAP3 RPH3A RPL39L RPL3L RPP14 RPS6KA6 RPS6KC1 RPS9 RRAGB RRAS RRM2 RRM2B RRP7A RSPO2 RSPO3 RTL8B RTN4IP1 RUBCN RWDD2B S100A10 S1PR3 SACK1G SACM1L SALL1 SAMD4A SAMD5 SAMD9 SAMD9L SAMHD1 SASH1 SAT1 SBK2 SBNO1 SCAF11 SCML2 SCN1B SCN9A SCX SDAD1 SDC4 SDF2L1 SDK2 SEC14L5 SEC61G SELENOK SELENOW SEMA3D SEMA3E SEMA4G SEMA6A SENP6 SERPINB11 SERPINB2 SERTAD1 SESN3 SETMAR SF3B5 SFXN2 SGIP1 SGPP1 SH2B2 SH2D2A SH2D3C SH2D6 SH3BGRL SH3BP1 SHC2 SHC4 SHH SHLD3 SHPRH SHTN1 SIPA1 SIPA1L2 SIRT1 SIVA1 SKIDA1 SKIL SLAMF9 SLC12A4 SLC16A14 SLC16A3 SLC17A5 SLC17A7 SLC18B1 SLC1A1 SLC22A31 SLC25A10 SLC25A16 SLC25A44 SLC26A2 SLC27A5 SLC29A4 SLC2A1 SLC2A3 SLC2A4RG SLC33A1 SLC35A1 SLC38A1 SLC38A2 SLC38A7 SLC40A1 SLC44A2 SLC44A5 SLC46A3 SLC51B SLC7A11 SLC9A2 SLC9A9 SLITRK4 SLK SLTM SLX9 SMAD6 SMAD7 SMAP2 SMARCA1 SMARCA5 SMARCAD1 SMC4 SMC5 SMC6 SMIM1 SMIM11 SMOC1 SMPDL3A SMTNL2 SNAI1 SNCB SNRK SNRNP25 SNRPD2 SNTA1 SNX13 SNX22 SOAT1 SOCS1 SOCS2 SOCS6 SORBS2 SOS1 SOS2 SOX15 SPAG4 SPART SPAST SPATA12 SPATA18 SPC25 SPEF2 SPINT1 SPPL2A SPRTN SPTB SPTLC3 SQLE SREK1 SRI SRRM3 SRSF1 SRSF2 SRSF5 SRSF6 SRSF8 SSBP2 SSTR5 SSX2IP ST6GALNAC3 ST8SIA2 STAM STAP2 STC1 STK17A STK36 STMN3 STOX1 STOX2 STRN3 STXBP3 STYXL1 SUCO SUMF1 SUPT16H SUZ12 SWSAP1 SYCP2L SYDE1 SYNCRIP SYNE3 SYNM TACR1 TAF1 TAF15 TANK TBC1D10A TBK1 TBX6 TBXA2R TCEA3 TCF7L1 TCF7L2 TCIM TDRD6 TEAD4 TENT2 TENT5B TERT TESMIN TEX19 TEX22 TFB2M TFPI TFR2 TGFB1 TGFBR3 THAP5 THBD THOC2 THUMPD1 TICAM1 TIFA TIGAR TIMM10 TIMM10B TIPARP TK1 TK2 TLCD1 TLCD2 TLE6 TLK1 TLR1 TLR3 TM4SF19 TM9SF2 TMBIM4 TMC4 TMCO6 TMEM100 TMEM107 TMEM11 TMEM117 TMEM121 TMEM140 TMEM141 TMEM145 TMEM150A TMEM154 TMEM158 TMEM160 TMEM168 TMEM170B TMEM181 TMEM184A TMEM191B TMEM191C TMEM200C TMEM209 TMEM233 TMEM267 TMEM45A TMEM74B TMEM92 TMPRSS9 TMSB10 TMSB4Y TMTC3 TMX3 TNFRSF11B TNFRSF12A TNFRSF19 TNFSF4 TNIP1 TNNT1 TNRC6A TNRC6B TOPORS TOR1AIP1 TOR3A TP53I11 TP53INP1 TPI1 TPM2 TPM4 TPPP3 TPR TRA2A TRAF4 TRAM1L1 TRAPPC8 TRIM2 TRIM21 TRIM37 TRIM46 TRIM52 TRIM62 TRIM67 TRMT10A TRMT10C TRMT1L TROAP TRPM7 TRPT1 TRPV1 TSEN34 TSPAN8 TSSK4 TTC14 TTC3 TTC6 TUBA4A TUBB TUBB2A TUBB2B TUBB4B TUBD1 TUBG1 TUFT1 TUG1 TUT7 TXNDC16 TXNDC17 TYRO3 UACA UBALD2 UBE2C UBE2S UBE4B UBL3 UBLCP1 UBR3 UCP2 UFL1 UGGT2 UNC13A UNC5A UNC93B1 UPF3B UPK1A USH1C USP13 USP16 USP34 USP48 USP8 USP9X USP9Y UTP20 UTRN UTY UXS1 VANGL1 VASP VMAC VPS13A VPS13B VPS13C VPS33A VPS41 VPS4B VPS50 VPS54 VSIR VWA1 WASHC2A WASHC4 WASHC5 WDR11 WDR17 WDR35 WDR54 WDR5B WDR73 WDR89 WFDC3 WNT10A WNT10B WNT5A WRN WSB1 WWP1 XIAP XRCC3 XRN1 YTHDC1 YTHDC2 YY2 ZBED1 ZBED11 ZBED3 ZBED5 ZBED8 ZBED8L ZBTB38 ZBTB41 ZBTB8A ZC2HC1A ZC3H11B ZC3H12C ZC3H13 ZC3H4 ZC3H7A ZEB1 ZEB2 ZFAND2A ZFP30 ZFP36 ZFP36L1 ZFP41 ZFP69B ZFTA ZFX ZFY ZFYVE16 ZHX2 ZMAT3 ZMYND10 ZMYND11 ZNF133 ZNF14 ZNF17 ZNF181 ZNF182 ZNF221 ZNF230 ZNF260 ZNF268 ZNF280C ZNF281 ZNF292 ZNF296 ZNF302 ZNF326 ZNF33B ZNF362 ZNF37A ZNF407 ZNF416 ZNF425 ZNF460 ZNF518A ZNF529 ZNF559 ZNF566 ZNF567 ZNF568 ZNF581 ZNF586 ZNF605 ZNF618 ZNF624 ZNF629 ZNF638 ZNF644 ZNF704 ZNF711 ZNF721 ZNF738 ZNF75A ZNF765 ZNF780B ZNF786 ZNF800 ZNF827 ZNF837 ZNHIT6 ZNRD2 ZSCAN31 ZSWIM4 ZYX ZZZ3
Column: 13062_2024_533_MOESM1_ESM.xlsx-Sheet1-Unnamed_1

Paper: PMC11409756
